Paper: PMC10185564 (part 6 of 6)
Source: Rummagene, which extracts columns of genes from supplementary tables. Genes are given as human symbols even where the study used another organism, and not in the table's order.

Column: 41467_2023_38140_MOESM7_ESM.xlsx-S55_MasterRegulators-B_ISOPROFILER_ANALYSIS
Caption: with each of these conditions, with the exception of insomnia (Table 1, Supplementary Data **44**)  Supplementary Dataset 44-55
Genes (21): CENPM, TAC3, CD14, RNF38, DDX28, RILPL2, RPS17, TMTC1, DGCR8, GLTP, CIAO2B, WDR6, VSIG2, TMBIM6, NRGN, GPR135, ESAM, GALNT10, NUDT1, SLC25A3, CRTC2

Column: 41467_2023_38140_MOESM7_ESM.xlsx-S55_MasterRegulators-Unnamed_17
Caption: with each of these conditions, with the exception of insomnia (Table 1, Supplementary Data **44**)  Supplementary Dataset 44-55
Genes (22): TMTC1, ID1, GLTP, RILPL2, CD14, WDR6, DDX28, NRGN, CIAO2B, RPS17, DGCR8, SLC25A3, VSIG2, RNF38, GPR135, CENPM, GALNT10, CRTC2, TMBIM6, TAC3, ESAM, NUDT1
